Paper: PMC8154993 (part 1 of 4)
Source: Rummagene, which extracts columns of genes from supplementary tables. Genes are given as human symbols even where the study used another organism, and not in the table's order.

Column: 41598_2021_Article_90424.nxml--Gene_Symbol
Caption: therapy and safety were identified using the IPA software and HMDD/miRNet database, respectively (Table **5**)  Common molecular biomarker candidates for diagnosis, disease progression, efficacy, prognosis, response to therapy and safety in multiple myelomaCDKN2AHGFIGF1CDKN1ASTAT1MKI67PTK2MMP9TOP2AVCAM1
Genes (42): PCNA, UBC, ATM, HSPA5, RPS3, HSPA8, VDR, RPS3A, RPS16, VCAM1, RPL7, EP300, ITGA4, PLK1, CDKN2A, RB1, ELAVL1, CCNA2, SP1, MCM7, STAT1, RPS15A, TUBB, APP, JUN, CDK1, REL, RPS8, BRCA1, HSPA1A, IRF1, TP53, CDKN1A, EGR1, RPS6, RPS4X, HSP90AB1, CDC20, RPS13, CUL3, RPS23, VCP

Column: 41598_2021_Article_90424.nxml--Gene_Biomarker
Genes (10): MMP9, TOP2A, HGF, CDKN1A, IGF1, MKI67, STAT1, CDKN2A, PTK2, VCAM1

Column: 41598_2021_90424_MOESM1_ESM.xls-Table_S4-Table_S4_List_of_differentially_expressed_genes_DEGs_identified_in_Multiple_Myeloma
Caption: GSE24371 and GSE49261 associated with MM were retrieved from publicly available GEO repository (Table **S1**)  Supplementary Information 1
Genes (1358): PTPRE, PSMD14, HOXA10, CKS2, SP100, KLF6, CYP2R1, DNAJC10, CXCL1, SHTN1, TMED4, UROD, SRBD1, WDR6, RPS27L, TIMMDC1, TFDP1, PABPC4, SYT1, APOC1, GLCCI1, HEMGN, RPL38, ATRX, SLC39A9, HNRNPA3, XK, GXYLT2, CREB3, SLC28A3, CYP1B1, EPM2AIP1, CCL20, CCL3L3, ANLN, ITGB2, IDE, YIPF3, GAD1, RNF217, RABAC1, MBOAT2, ISG20, ATP5F1A, GPHRB, SEC24D, H1-2, IFI16, USF1, ESD, CCNG1, WDR89, PRELID1, SYK, DDOST, ITGA3, ZNF256, MYO6, VPS51, TM9SF1, LAPTM4A, SLC29A1, EPHA6, MLLT3, FBN2, TUBB, FCRLA, GPBP1, RPL23A, PSMA1, FZD6, ELOVL6, PPIB, CCDC117, NDC80, SLC43A3, H4C15, CD38, EFS, RPL36A-HNRNPH2, CFLAR, COPS2, PECAM1, ATM, CA1, CD68, SLC38A1, KIAA0040, H2BC21, CDC42EP4, SERTAD1, NDUFB5, CCNB2, PATJ, G0S2, MCM6, DUSP1, HGF, SRP68, AGFG2, CLPTM1L, SLC38A2, ITM2C, IFITM1, STRADB, SPCS3, RPLP1, NREP, NRIP1, CLDND1, SLC6A8, ERN1, RRBP1, DERL2, GNAS, CHI3L1, DST, IL6ST, SGK1, LSM10, POLQ, ACADVL, FBXO2, PLA2G7, GNA15, PIM2, SULT1B1, TJP1, CUTA, POU2AF1, IL7R, CKAP2L, TRAM2, RPS3A, CD84, HMGB2, FABP4, SP140, OSBPL10, STT3A, BTG2, MPL, LRIF1, CCT7, FYN, ATP6V0E1, PARM1, PAOX, SLC46A3, MAPRE2, BET1, B4GALT3, RIC1, KYNU, IL1RAP, CAT, ASXL2, CENPV, RPL12, RPL7, CPA3, MSANTD4, CD3G, DMXL2, TF, XBP1, SEC11C, MAGEH1, KCNK5, TAPBPL, MAMDC2, RARRES2, DENND1B, HARS1, ART4, EMC7, PTGER2, PTP4A3, CLEC7A, ALG8, TMEM44, KRTCAP2, COG6, RAB27B, TYROBP, JAML, EI24, STAT1, GUSB, PHC3, CNTN1, CCT6A, LENG8, SGMS2, DNAJB11, PIWIL4, ZNF521, CYFIP2, HSP90B1, GLRX, RPL10, NANS, ARPP21, NBEA, SPCS2, HAL, AEBP1, CR1, GANAB, MAN2A1, RAD54B, EZR, YBEY, AIF1, FAM3C, MGST1, EEF1D, UBE2G1, PAQR6, HPS4, DDX47, UHRF1, ERLIN1, SDC4, BCL7A, LIMA1, EIF5, RWDD2A, P2RY1, GRK5, RPS28, IL18, MCL1, PERP, ZFAND1, CYYR1, TMOD1, ARNT2, CA2, DLGAP5, SLAMF1, FZD5, TGDS, SLA, RFC5, SLC40A1, NR4A2, LHFPL2, TFEC, APAF1, RPS25, RPLP0, TMED10, RPS27, RPS11, TAL1, CSNK1A1, RPL7A, KIF26A, POLR2H, ARHGEF10, RILPL2, SSR2, VDR, CADPS2, MARCHF6, ATP1B2, PRCP, CXCL2, SORL1, VNN2, KLHL14, OSBP2, NPW, EREG, MRPL3, LRFN3, WASF1, RPS19, BIVM, SYTL4, SMOC1, ST6GALNAC1, ARHGAP42, NADK2, FAM124B, GRB10, C2CD5, EIF2AK3, UQCRC2, CD24, GOLPH3L, MRPL24, PCBP4, SERP1, MLEC, ETFRF1, A2M, TXNIP, TMEM243, SSR4, PSTPIP2, HDLBP, RPS14, RNASE2, TARS1, ZNF275, RPL17-C18orf32, BUB1B, DENND5B, RFC3, VCP, SIRPB1, MMADHC, SPAG5, CD79A, CD4, SLC22A4, PSEN2, IFNAR1, TXN, GNG7, IRF9, CANX, PNKD, PARPBP, SAMHD1, HOXA9, RFESD, HERPUD1, SLC1A3, UQCRQ, GMPS, AIG1, UFL1, IL4R, ITGA4, TMEM39A, BLNK, COX6C, TP53INP1, EIF4A2, VAT1, PAQR9, SYVN1, GCSAML, TSLIG3A, ORC1, MCM3, UBE2J1, ACTN1, EPOR, HDC, SGO1, SMIM7, TRAK2, ITGA5, MAML3, TGM2, PLPP4, CDCA3, PTPN22, MRPL53, NRGN, CENPE, PRKCH, RPS5, LMBRD1, SLFN11, NHLRC2, CENPK, RHOB, ELL3, DYNLT5, NDUFAF1, PDE3B, DDB1, ATAD2B, MYEOV, GASK1B, CAPN2, ZNF43, HADH, TBL1XR1, AUP1, FHL2, TRMT112, ZFAND5, HIPK2, OBSL1, CMAS, SPC24, BTLA, BBC3, LSAMP, CDK1, RPL4, ACADM, LY96, GPSM2, GNL3, SDC1, TXNDC11, SIGMAR1, RPL14, DMTN, PAIP2, TMEM62, TONSL, MCTP1, NDUFB4, PIGM, UFC1, YIF1A, STARD7, MSH6, HPRT1, ZNF253, PJA2, CDC7, DNAJB9, RPL32, CTSG, PPBP, VAT1L, PSAT1, CHD9, SND1, MSH2, GRAMD1B, GADD45A, PTGES3, ITGAX, PARP4, GTF2A1, ARF1, PRDX2, EMC2, ARPP19, GNG2, CD58, TOR3A, EEF2, AHR, FUNDC2, RPS8, REL, TRMT1L, TLR2, DNAJC1, TRANK1, TC2N, EXOC1, ABCE1, ATP8B2, VDAC1, DIPK1A, ASAP2, RPL35A, TFR2, SLC5A3, RPL27, CD226, RPL3, CKAP2, WDR83OS, GAS2L3, IRF4, ASPM, SERPINB1, SMAD5, EIF2S1, ABCD3, HCAR2, CXCL12, CNBP, ATP2B4, ANKRD28, PYGL, S100A3, NTN1, NDUFV1, TUBB2A, EXO1, NEFH, HINT1, SLC25A21, AZU1, HAX1, MAN1A1, LDHB, CFL2, SEL1L, RPL15, HIP1, MTFR2, CCNA2, SNCA, MORF4L2, NLRP3, OLR1, JAGN1, ZNF460, E2F8, CDC42BPA, PARVG, SERINC1, EPB41L1, PDIA4, SERPINB2, WIPI1, BLOC1S5, TMEM258, JUND, TIFA, MAP3K10, ZNF383, NME4, SSPN, AIM2, STRIP2, KLHDC2, RPL29, IFI6, ITGA8, LPCAT2, FBXO10, RPS16, IQCB1, PTGR1, SLC7A1, CXXC4, HES6, MIB1, PRKAR2B, RPS7, BMP6, CXCL16, HSD17B12, MNS1, SACM1L, HIGD2A, RNF152, STX5, CDCA4, IGF2BP2, CDV3, ROCK2, RPS15, DPAGT1, ARCN1, YIPF5, LEPR, H1-10, SLC14A1, FLT3, ZNF215, MOSPD2, GRTP1, CCL3, CPNE5, RAB36, HHEX, RPN1, KDELR2, SSR1, LY9, TBCEL, LYST, ARHGAP24, HYOU1, IFNAR2, SLPI, MTO1, SNRPE, NR4A3, PRKCZ, PLXDC2, IRAK3, NDUFA2, YPEL5, GPSM1, RPL30, RPLP2, METTL5, FKBP14, KCNH2, SLC2A14, MYL12A, PDCD1, TMCC3, NEU1, OBI1, SSR3, ARRDC3, ST3GAL5, ZNF385A, MYL12B, RPL10A, GPR137B, RABGGTB, DERL1, TRIM69, IGBP1, ZYX, SLC16A1, RAB32, MPP7, KRCC1, PLEK2, DUSP10, XPOT, UBA5, PPM1K, GLRX5, FRZB, EGR1, PRDX4, NOC3L, POLD1, SF3B1, KIF4A, CAPS2, RAD54L, PMP22, DDX5, MAPKAPK2, STAB2, WDHD1, DDX24, SLC3A2, CYTL1, RILP, STXBP6, ESM1, LMAN2, VPS36, TEX30, HYKK, CEP170B, COX5A, TMEM59, RB1, SLC39A7, CTSW, RNF125, CD48, IDH2, CPEB4, NOL3, PTK2, FBXO7, BTBD3, GFPT1, SLC33A1, NARS1, CYB561, SETBP1, MRPL50, NFKBIZ, RCBTB2, ACP3, CLIC4, RPS17, FAM174A, ABCB1, IL1A, CAV1, FUT1, LIN7A, RSPRY1, SLC25A23, SUB1, PDGFRA, MINPP1, MX1, ST8SIA4, UFM1, RPS23, FBXO16, SLC41A2, CCNC, H3-3B, DYNLL1, TPM4, UBC, HMOX1, SEC23B, NOP58, PTX3, STAR, RIN3, USP15, SERPINF1, H3-5, NCEH1, SYNRG, NUF2, AUNIP, DYSF, NEURL1B, FOXO3, ABTB3, SESN3, ATF7IP2, JCHAIN, ZNF737, MAGED2, NUDT1, HAUS6, DPP7, RPL39, ORC3, GBA2, ERAP2, MIS18A, INPP4A, GAS6, MEST, RPS13, TSPAN3, CHL1, RHD, MPC2, VOPP1, IKZF3, FRY, FNBP1L, KIF20A, YKT6, PSMB4, ZFP62, ATP7B, STT3B, PLK1, S100A9, AKR1C3, GINS2, TCTN3, WARS1, TMSB4X, CST7, UBA52, DIPK1B, ARL2, RACK1, LCN2, COPB1, ZNF585B, HLA-A, PSMB7, EDF1, IZUMO4, PAIP2B, VANGL1, JUN, DNAJA4, DEK, YES1, BAALC, EEF1A2, COPA, MRPL20, OLFML3, ARHGAP22, TMT1A, ARF4, RALGPS2, ALDH1A1, MCM7, ASNS, ERCC6L, CPM, TTC39C, SCAMP5, KCNN3, PTPRC, NCAPD2, METAP2, GPR65, KLRD1, NDUFA1, PRSS16, PPP1CC, GLT8D1, LDHA, OSTC, KLF2, LYSMD3, SRPRA, NT5C3B, TRPS1, PCNA, XRN1, RAB1A, FBXW7, MEF2C, WBP4, RAG1, NME1, FCHSD2, CDA, RNF182, ANAPC13, HSPA1A, NRXN2, TMT1B, EIF3M, RPS6, SPTLC1, SKAP2, CRYZ, PSMA6, HSPA13, EEF1G, SCRN1, RTTN, HLA-E, TAC3, SLC2A4, LPGAT1, CHST15, KIF20B, FICD, SMO, ZNF260, STEAP3, TPX2, VCAM1, RPL18A, PMEPA1, EIF1, MYO1F, TMEM217, UBALD2, GJB6, SESN2, ABCG2, NCOA3, SPIC, ATP2A2, EIF3CL, RRAGD, COL23A1, TMEM109, IFRD1, KATNAL1, ZC3H6, IGF1, STAT2, PRPS1L1, CLK1, RIBC2, RHOH, DEPTOR, TMCO1, ALDH1A3, BAZ1A, DKK1, S100A12, RPS18, ATP5F1B, GNG11, CABLES1, IARS1, SLC25A36, EXOSC8, SLIRP, CHRDL1, DEPDC1, ANGPT1, SRI, RPL18, CDC20, AQP3, OGT, ERGIC3, NFE2L1, EBF1, TCN1, ESPL1, MAP4K3, URGCP-MRPS24, IDH3A, TMEM156, ARRB2, SYCP2, DERL3, CTSH, TTK, ZNF616, PLK4, LPIN1, TNFAIP6, TRIM59, ERGIC1, HMMR, SEC23IP, GOLM2, ESCO2, AOAH, HMBS, EPRS1, EIF1AX, PMM2, FCAR, ISCU, MGAM, ENO1, TARP, SEC14L1, TNFSF13B, LILRB2, CYSLTR1, SHMT2, LRRN1, RNASET2, CLEC12A, POGLUT2, ELANE, LTF, SPTLC2, PSMA4, CHAF1A, ITGA6, HSPA8, DENND5A, PHF1, ANKRD22, MKI67, PELI2, DOCK5, F13A1, ABCA13, SUMF2, TRAM1, TAP1, ILF2, SLC25A46, MS4A3, UBE2H, CIRBP, PARP9, CLEC4D, PELI1, HSPA5, BMP8B, H1-5, TAF7, KIF11, COPZ1, B2M, HMCES, ZNF618, RPL36AL, CCT8, ITGAM, WFS1, EMC4, RCC2, CP, SERPINB8, CYBRD1, BLZF1, IL7, ZNF850, CALU, ANXA2, FGR, COX6B1, PARP14, RPL9, CYP4F3, OXR1, SPIN4, BUB3, PHGDH, YBX2, SF3B3, MPO, DSCC1, FCRL5, ZNF322, CD96, MPP1, GP1BA, C3AR1, SCHIP1, HMGA2, RGS18, LMNB1, SMIM24, FNDC3B, DHPS, LTN1, SUPT20H, PREPL, SERHL2, RPS4X, BIVM-ERCC5, SELENOT, KIF13A, LDHC, SEC63, LILRB1, MTDH, STARD5, GNAI1, SLC22A15, ATAD5, H2AC19, CSGALNACT1, GPR183, PDE4A, TMBIM6, ALDH18A1, HLA-DPA1, RAD51AP1, PLAAT3, MYB, CHMP2A, COX14, ERI2, ANXA3, NEB, PRDX5, RCN1, PRKD2, ANPEP, CDC25C, REEP5, RRM1, PSME2, EIF3K, PXK, STRBP, GPD2, HP, TFRC, SAR1B, MACROH2A1, TST, MIA3, GAS7, LAP3, PNMT, KCNA2, POU6F1, HSP90AB1, PTPN12, NFIA, ITPR3, KALRN, PGM3, ADD2, NSF, RAB7B, UBXN4, ADAR, SEC61B, ATF6, ZEB2, ZNF706, MME, SPA17, PFDN5, VRK1, HACL1, VCAN, TNFRSF17, TMEM198, IRF2, CD200, AURKB, NCF2, GLIPR2, CEACAM6, RAB3IL1, SLC45A3, CKAP4, ASS1, RPL19, TLR4, EEIG1, RPS15A, BHLHE41, TENT5C, TRIP11, TUBA1C, COXFA4, MPHOSPH8, TMC7, COX7C, UXT, KLHL6, MMP9, ARMCX3, LSR, TM9SF3, PIK3R5, B3GNT5, SLC35B1, CD180, GNAQ, NDNF, PPA1, COPS6, ST3GAL6, MTHFD2, PHACTR2, TMSB10, ASB9, TMEM71, MAN1A2, NRIP3, CTSE, DYRK3, TSC22D3, EIF3I, BUB1, ZCCHC2, CENPF, TMEM205, ST6GAL1, H2AC6, SRSF3, PIGQ, ZNF438, EVI2B, ETS2, BORA, SLC71A1, HBQ1, SRPRB, HEXIM2, EIF3H, HEY2, TIMELESS, HEBP1, NME2, LPL, LMAN1, SLC25A4, SACK1D, FGFR1, NRAS, TPD52, SPAG4, PLAUR, BAHCC1, ETFA, LYZ, MAGT1, RPL41, EHD4, EEF1B2, CD36, ARRB1, HOOK1, MYO1D, SLC27A2, SLAMF7, ARPC5L, RPS3, GADD45B, CCNL1, KRT13, ALG9, CSTA, SPRR1A, CYB5R2, B3GALNT1, NDUFAF4, MTRR, CASP1, TUBAL3, BTF3, GLO1, ANAPC16, SLC10A4, TMEM147, SLC39A8, CNRIP1, PCED1B, RPSA, SEC61G, PNOC, ZNF429, DNAAF11, DUSP5, SURF4, C5AR1, ZNRD2, CCDC85C, MCM4, YARS1, SYNE1, GPRC5D, H2BC18, GRK3, ZNF721, CD81, ENTPD7, ZNF675, SLC16A9, CD274, MEI1, STEAP4, PPP6C, RPL37A, ZNRF1, SLC50A1, KPNA2, CDC26, NKG7, PROK2, ATF3, SACK1F, BCAP31, ZNF860, NAXE, VCL, CEP97, BEX1, ICAM3, MANEAL, DEFB1, ZMPSTE24, PRKD3, HNMT, TICRR, COX7A2, RPL35, CDKN2A, ERMAP, ENG, EEF1A1, MBP, SCIMP, ATRAID, CRIM1, SUCLG2, FZD3, PCDHB11, TSPAN2, PTGER4, GBF1, MAPK13, RPL34, PCMTD1, GLDN, SKIC3, PSMB3, GCA, CLINT1, UAP1, WFDC1, AKR1C1, SPCS1, RFC4, CIT, TPM1, ANKS6, LMNA, COTL1, GRAMD1C, RPL8, FANCD2, FCGR2B, ELOF1, ZBED6, PRELID2, TXNDC15, RAB14, SEC61A1, LCP2, COPG1, DOCK10, F5, SLC1A4, RPS20, CCDC28B, RPL11, PDIA6, HLA-DQA1, ELL2, MIMS2, MMP8, CREB3L2, MEX3A, P4HB, GCLC, DENND4C, SETDB2, BHLHA15, FAABTP, CNKSR3, OSBPL3, NFKBIA, NDUFS5, LAMC1, ZNF217, PRDM1, CYTIP, CRISP3, CDK5RAP3, SUPT16H, RAPGEF2, HNRNPH1, ENTPD4, TMED2, CEP152, BRCA1, EIF3L, KIF15, ODC1, MOXD1, IRF1, MNDA, POLE2, LAMP3, OLFM4, TROAP, NMNAT3, CDKN1A, GCC2, TSPAN31, ERGIC2, TNC, SLC25A37, ANKRD36, HBEGF, PARP1, HLA-DMA, AFTPH, TRIM6, DNAJB5, CENPU, TOP2A, BICD1, RNF122, AK1, IL1R1, DCTD, TNFRSF21, IGF2, IDS, CNOT1, RHBDD1, OS9, RACGAP1, AK4, RNASE6, BTAF1, TPGS2, NOMO1, SLC1A5, UBAC1

Column: 41598_2021_90424_MOESM1_ESM.xls-Table_S4-Unnamed_1
Caption: GSE24371 and GSE49261 associated with MM were retrieved from publicly available GEO repository (Table **S1**)  Supplementary Information 1
Genes (1332): SULT1B1, CCDC28B, SERPINB2, DNAJA4, RPL36A-HNRNPH2, RPL7A, COX7C, CCDC85C, STAB2, SEC61G, GNAQ, PELI2, PIK3R5, SLC1A5, ATAD2B, BTBD3, JCHAIN, SYK, HDLBP, B4GALT3, HACL1, WBP4, EHD4, RPL30, PSMB3, ASPM, HOXA9, SSR3, CKAP4, AKR1C3, TMEM217, ANAPC13, SLC27A2, MSH2, VCP, ZYX, EDF1, STARD7, ARPP21, TRAM1, MTRR, NKG7, JUND, LRRN1, MGAM, KLF2, AIG1, TTK, SEC61A1, LY9, RPL17-C18orf32, NLRP3, CYTL1, NDC80, CLPTM1L, COTL1, FABP4, PSMA1, HMCES, SP100, TMOD1, EEF1G, GINS2, STEAP4, TMED2, HBEGF, POLE2, CMAS, TRIM59, RB1, RRBP1, HLA-A, CDV3, ITGAX, MEX3A, RPL12, MPO, PLXDC2, ITGA8, AUP1, NANS, BUB1B, DUSP10, DDX5, MBP, RPL14, SGK1, ST3GAL6, GP1BA, RAD54L, RHOB, WDR6, FANCD2, MRPL53, EEF1B2, CCL3L3, OBSL1, ST6GALNAC1, HLA-DMA, XBP1, NHLRC2, CABLES1, TC2N, LMAN1, CLDND1, ZNF215, HSPA8, SLPI, CEACAM6, IL7, ELOF1, PGM3, NRIP1, ABCD3, RPS11, SLC10A4, SERP1, TM9SF1, CNKSR3, CIT, TAPBPL, RACGAP1, RAB1A, CDC20, GCSAML, CD84, PARM1, KLRD1, EPB41L1, TMCC3, GNAS, OGT, RPL7, SLC25A46, FUNDC2, NRGN, HMGA2, HHEX, ZNF217, TUBA1C, NREP, PCED1B, OLR1, NDUFA2, TONSL, SF3B3, KLF6, KIAA0040, SLC1A3, DLGAP5, MRPL3, CD96, ABCA13, ZNF322, ZNF275, SUPT16H, CIRBP, RNASET2, KIF4A, EZR, KIF20B, DENND5B, SUMF2, LYST, UBAC1, IRF1, MMADHC, RPL37A, CA1, VPS51, ZNF383, TNFAIP6, NME1, GLRX5, FCRL5, AZU1, COPB1, CEP97, ZNF460, IDH2, KRT13, NCAPD2, ZCCHC2, SUCLG2, FZD5, CYB5R2, MRPL50, LMBRD1, TMED10, ZC3H6, HCAR2, KCNH2, CHRDL1, ANKS6, ESD, MOSPD2, UBA52, IL4R, TBCEL, ERN1, ITGA4, STAT1, XPOT, ABCG2, MSANTD4, DNAAF11, MYO1F, CDC7, PARP1, SLC25A23, RPL41, TFEC, DNAJB5, COPS6, RAD51AP1, DMTN, HEXIM2, EIF3CL, PECAM1, E2F8, TF, RPS14, GRAMD1C, TMEM243, HEBP1, RIBC2, CAV1, ZFAND1, LILRB2, FBXO10, UFM1, BEX1, TMBIM6, FAM3C, SHTN1, DMXL2, LPL, ZFAND5, SETDB2, EIF3K, TUBAL3, SLC71A1, CCT6A, NOC3L, CR1, HSPA13, DEFB1, ZNF429, GLDN, CASP1, RNF217, ASXL2, CYP1B1, ANKRD36, RAPGEF2, SNRPE, CALU, CD3G, SPCS3, EXO1, PIM2, SCAMP5, ENG, MAN1A2, KLHL6, ITGA5, ZNF675, CHMP2A, ARNT2, OS9, IFNAR1, TGM2, CRYZ, TMT1A, IFRD1, DDB1, FAABTP, RPL29, NRXN2, SUPT20H, LAMC1, DOCK5, HSD17B12, MAP4K3, TRMT1L, PABPC4, UROD, RPL35A, B3GNT5, NDUFB4, RPLP2, SCRN1, LAMP3, VOPP1, CLEC7A, MAN1A1, PCNA, PMP22, CYYR1, AHR, CYP2R1, SLC38A1, APAF1, HLA-DQA1, CDC42EP4, ZNF706, SLC39A7, SLAMF1, BHLHE41, WASF1, TLR2, SLA, PTK2, CLK1, CENPF, TMEM147, RPL32, STEAP3, HLA-DPA1, NDNF, ITGB2, RHD, IL7R, SLC33A1, OSBPL10, PARPBP, DKK1, GLRX, RPLP1, PSMA4, IL1A, ERCC6L, NUDT1, MYEOV, COPZ1, PTGES3, DOCK10, IGF1, IGBP1, POU6F1, HLA-E, PIGM, MAPRE2, TRPS1, TUBB, BLOC1S5, DEPDC1, FRZB, SLC35B1, RAB14, NDUFV1, GRK3, KIF15, CKAP2, C5AR1, SCHIP1, LHFPL2, H2AC6, ERGIC3, CCL20, RPS15A, ARHGAP22, GLCCI1, CNOT1, NFKBIZ, FNBP1L, SLC25A37, CDC42BPA, ITGA6, PXK, COX5A, STAR, TPX2, METAP2, ZNF721, HSP90AB1, OSTC, EREG, ILF2, DEPTOR, CD36, POLD1, CHAF1A, HSPA5, HPS4, SDC1, KDELR2, LDHC, SPIC, GPHRB, MIMS2, ELL3, LTN1, MMP8, SRBD1, GRB10, PPM1K, NMNAT3, OXR1, CUTA, COX7A2, MANEAL, ASS1, CYTIP, FBXW7, TAP1, RPL18A, ATP8B2, SURF4, DENND1B, CANX, GLIPR2, ODC1, TMEM205, HGF, ZNF521, ANAPC16, NAXE, APOC1, ZNF385A, CCNC, RPL39, ELANE, ANXA3, RAB7B, RPS5, SSR4, MYO1D, DERL2, H3-3B, VAT1, ERAP2, RPL18, GANAB, LRIF1, EMC2, LYSMD3, CTSW, SPAG5, IL1R1, STT3A, BCL7A, RHBDD1, RPL36AL, PRKD2, PDE3B, COPG1, PRPS1L1, ATAD5, NOMO1, SYCP2, SSR1, SPCS2, SLC38A2, HMGB2, REL, CCL3, GOLPH3L, LIN7A, TAL1, CST7, PDE4A, GBF1, TPGS2, CCNG1, ENTPD4, RACK1, SLC25A4, NCF2, TOR3A, MRPL24, STAT2, PHACTR2, LYZ, IRAK3, SYNE1, CEP170B, HEMGN, TMEM198, MLEC, HEY2, RPS13, HIGD2A, RPS20, RNF125, RNF122, PRDX4, NDUFB5, PRELID2, F13A1, VRK1, FZD3, PDGFRA, MTFR2, NEB, PYGL, PHF1, CD81, BTG2, URGCP-MRPS24, SDC4, XK, TMEM71, RRM1, CD24, WIPI1, AQP3, SYTL4, DNAJB9, TRIM69, TMEM39A, AIF1, DYSF, SPCS1, BAZ1A, ORC1, IDS, GPBP1, RNF152, RPL3, S100A3, DEK, TIMELESS, NME2, TMEM44, DIPK1B, MPHOSPH8, ST3GAL5, PCBP4, EIF3L, SEC63, FGR, BIVM-ERCC5, SLC22A15, FCHSD2, MCM3, SLC5A3, HYKK, HMOX1, HIPK2, CKAP2L, GPR65, YARS1, TMSB10, PNMT, ADD2, ASB9, TJP1, TEX30, ALG9, CXCL16, GMPS, RPLP0, EMC4, ARF4, SMO, MSH6, ATRX, GNG7, YIF1A, AK4, MCM6, EEF1A2, SYVN1, VAT1L, PTGER4, CENPV, TRAM2, MNDA, S100A12, C3AR1, YPEL5, GLT8D1, SIRPB1, LMNA, OSBPL3, RCN1, TSPAN31, PSMB4, LY96, PAQR9, SNCA, PREPL, RPS23, UQCRQ, FOXO3, MAGED2, DNAJB11, PIWIL4, HERPUD1, CDKN1A, ATP2A2, CD58, EIF2AK3, PPP6C, BIVM, DSCC1, TMEM109, SKIC3, RFC5, CLIC4, TAC3, NCOA3, TMCO1, MEI1, GPR183, MIA3, RPSA, MIB1, ATP6V0E1, B3GALNT1, TXN, YIPF5, RPL34, SRI, PDIA4, RAB27B, CXCL1, NME4, NRIP3, ARRB1, KLHDC2, SMIM7, CREB3L2, ALDH18A1, TPM1, ELL2, ARCN1, CYP4F3, ZNF585B, CXCL2, GCA, EIF3M, BCAP31, ESCO2, BORA, AIM2, UXT, SHMT2, SRPRA, TUBB2A, FCGR2B, MAGT1, CCDC117, ENTPD7, EEF1A1, ERGIC2, EPM2AIP1, TGDS, SMOC1, ARRB2, NOL3, TST, TMEM258, YBX2, PRDX2, CPA3, CYSLTR1, ICAM3, CRIM1, SORL1, TNC, WFDC1, TNFRSF17, TFR2, PERP, GPR137B, WARS1, TXNDC11, HAL, TMSB4X, PLK1, CDKN2A, PHC3, AGFG2, VNN2, ARPP19, TMC7, BLZF1, ALG8, EFS, CYB561, ASNS, DUSP5, RPL10, DYRK3, ABCE1, CP, A2M, AUNIP, ZNF253, SESN3, NPW, RIC1, FAM174A, NDUFAF4, HPRT1, PRKCH, RWDD2A, SELENOT, PLAUR, BMP6, RILPL2, COPS2, NRAS, PSMA6, RALGPS2, GCLC, LENG8, RPS27, ACADVL, CD38, IFITM1, GAD1, SLC6A8, RAB32, MAML3, CCT8, IGF2BP2, HIP1, PCDHB11, MORF4L2, ETS2, PSME2, PTX3, LPIN1, KALRN, RABGGTB, TICRR, GBA2, ETFRF1, CDK5RAP3, SGO1, JAML, KATNAL1, TP53INP1, MYB, UBXN4, COXFA4, ARHGAP24, PSEN2, YBEY, RPL11, PNKD, SPC24, LDHA, UBA5, RAB36, CD68, TMEM62, AEBP1, HADH, STRADB, SIGMAR1, RHOH, RARRES2, ARF1, HNRNPH1, CSNK1A1, NUF2, NDUFA1, WDR83OS, RPS19, GRK5, ZBED6, POLQ, LPGAT1, EIF3H, RAB3IL1, P4HB, MAGEH1, SLC43A3, ARHGAP42, LIMA1, NEFH, ARL2, LRFN3, ATP1B2, PCMTD1, NTN1, GOLM2, CENPE, NADK2, RTTN, SLC25A21, RAD54B, HBQ1, GRAMD1B, PELI1, SGMS2, RPS16, PRELID1, RPL38, TFRC, KYNU, ZFP62, RPS25, CYFIP2, ANKRD28, MPP1, TIFA, HOOK1, MCTP1, HES6, SEC61B, FZD6, DENND4C, RFC4, RAG1, ZNF860, CDK1, MX1, CADPS2, PTPN22, EMC7, ITGA3, FRY, SLC3A2, RPS4X, SLC41A2, RPN1, ATRAID, WDR89, UFC1, VCAN, PLA2G7, SERHL2, FUT1, XRN1, ANKRD22, PARP4, USP15, MYL12A, SRPRB, RSPRY1, PTP4A3, SEC14L1, RFESD, ANXA2, PPIB, ANGPT1, BMP8B, NBEA, CD4, AKR1C1, SAR1B, LEPR, LCP2, SETBP1, KIF13A, CLEC4D, TYROBP, ATF3, BAHCC1, INPP4A, PSAT1, UHRF1, GADD45B, EEF2, SPTLC1, ZNF618, CHD9, PTGER2, TRAK2, SLC7A1, UBE2H, ATF6, PATJ, GPSM1, IDH3A, CD200, GTF2A1, MCM4, NEURL1B, SLC46A3, GAS7, DYNLT5, DUSP1, RPL35, RPS6, SEC11C, GADD45A, CCNL1, CHI3L1, SLAMF7, RPS7, DHPS, MAPKAPK2, PRKD3, MLLT3, SERTAD1, DERL1, MBOAT2, CCT7, ADAR, COX14, GNAI1, MINPP1, TM9SF3, MEST, EIF3I, TSLIG3A, PLK4, ASAP2, DNAJC10, CXXC4, HMMR, WFS1, FYN, PARVG, FBN2, CD274, AURKB, EVI2B, PNOC, ARMCX3, GLO1, MEF2C, SERPINB8, CDC25C, BBC3, EPHA6, RPL4, TRMT112, CPEB4, HYOU1, ITGAM, FLT3, EEF1D, SERPINF1, ACADM, SYNRG, MAP3K10, PSMD14, DPP7, ZNF43, CEP152, VDAC1, ANLN, HSPA1A, RPL15, LMNB1, PFDN5, RFC3, LDHB, TLR4, SSPN, RIN3, PAOX, GCC2, TMT1B, UBE2J1, PTPN12, ATP2B4, BAALC, FBXO16, SEC23IP, STRBP, NCEH1, DENND5A, GFPT1, PRDM1, RPS27L, RPL10A, COX6C, CYBRD1, LPCAT2, HNMT, ITM2C, MYO6, VDR, SAMHD1, EIF5, TOP2A, NFIA, CLINT1, MTO1, PRSS16, OLFML3, RNASE2, PRKAR2B, SLC2A14, ARHGEF10, GAS6, AOAH, DDX24, PHGDH, ANPEP, RPS28, RPS18, IL6ST, ATP7B, SKAP2, BICD1, S100A9, RILP, NR4A3, TRIP11, SLC2A4, FICD, GNG2, RPL8, LMAN2, MME, IRF2, DPAGT1, RCC2, EPOR, CA2, REEP5, TMED4, SLC14A1, BLNK, TROAP, ROCK2, UBALD2, FAM124B, GPSM2, BTF3, KCNN3, CDCA3, TAF7, SLFN11, HSP90B1, POLR2H, LILRB1, SYT1, PARP9, ALDH1A3, YIPF3, SLC29A1, TMEM156, ITPR3, PRCP, CPM, CAPS2, KIF26A, SPIN4, EGR1, PSTPIP2, TNFRSF21, LAPTM4A, RCBTB2, ALDH1A1, LTF, SLC22A4, NSF, BTLA, SPTLC2, BUB3, CENPU, DERL3, LCN2, KCNK5, F5, IFNAR2, ZNF256, PAIP2B, EIF1, CXCL12, SESN2, ZNRF1, METTL5, MIS18A, ARPC5L, G0S2, EBF1, ENO1, CD180, SRSF3, TMEM59, IKZF3, SND1, UBE2G1, IFI6, SLC39A8, CNRIP1, UAP1, MPC2, HOXA10, SLC16A9, UBC, PDIA6, CHST15, OLFM4, FBXO2, ARRDC3, ERLIN1, DDX47, CNTN1, PMM2, FCRLA, IFI16, TFDP1, HAX1, NOP58, SLC39A9, MS4A3, WDHD1, HAUS6, MAN2A1, USF1, PJA2, GRTP1, ST8SIA4, FHL2, STXBP6, NT5C3B, PSMB7, VCL, ZEB2, PIGQ, RNASE6, HP, MKI67, CHL1, PLPP4, RPL27, ETFA, ATF7IP2, CD226, CTSH, JUN, DDOST, CTSE, CFLAR, SPAG4, STARD5, PTPRC, PPP1CC, BTAF1, IDE, TPD52, CPNE5, GPRC5D, SPRR1A, PPBP, RABAC1, CREB3, OSBP2, IL18, SEC23B, TSC22D3, PRKCZ, ATM, GPD2, SACK1F, PRDX5, ERGIC1, SLC1A4, MYL12B, HDC, TCTN3, TRANK1, DCTD, PLEK2, MAPK13, SERPINB1, EXOC1, PDCD1, IZUMO4, KRCC1, SLC25A36, STT3B, RPS17, TSPAN2, DST, PROK2, CSTA, PTPRE, SMIM24, CD79A, HINT1, ELOVL6, GXYLT2, EI24, SLC28A3, SACM1L, TRIM6, PAIP2, YES1, SERINC1, KPNA2, DYNLL1, ERMAP, TBL1XR1, ESM1, GNG11, BHLHA15, IRF4, CCNB2, ZMPSTE24, GUSB, CKS2, CDA, GAS2L3, FCAR, VPS36, SPA17, ART4, GNA15, AK1, SF3B1, BET1, ZNF850, EXOSC8, CDC26, CNBP, FNDC3B, ST6GAL1, ESPL1, EIF1AX, COG6, GNL3, CLEC12A, RRAGD, FBXO7, RGS18, RPS3, PAQR6, CAT, CTSG, TXNIP, SCIMP, STRIP2, UQCRC2, BRCA1, COL23A1, LSAMP, IGF2, NDUFAF1, CENPK, MPL, SACK1D, SLC45A3, IQCB1, RPS15, SRP68, MOXD1, MAMDC2, NR4A2, BUB1, CDCA4, FKBP14, B2M, TCN1, SUB1, SEC24D, HMBS, MTHFD2, ISG20, EEIG1, EIF2S1, SSR2, UFL1, IL1RAP, KLHL14, CD48, RPS8, CFL2, TIMMDC1, KIF20A, ACTN1, LSR, ABTB3, TPM4, MNS1, ORC3, NEU1, MTDH, NFE2L1, C2CD5, LSM10, SLC50A1, SMAD5, STX5, ZNF260, ZNF737, KIF11, GJB6, LAP3, CCNA2, NDUFS5, IRF9, ERI2, AFTPH, MRPL20, VCAM1, EIF4A2, MCM7, RPS3A, PARP14, YKT6, PPA1, ZNF616, CAPN2, TXNDC15, ABCB1, MCL1, VANGL1, DNAJC1, MGST1, MPP7, NFKBIA, RPL19, CRISP3, FGFR1, MMP9, SLIRP, ZNF438, SEL1L, TSPAN3, TTC39C, PMEPA1, RNF182, SP140, SLC16A1, HNRNPA3, RPL23A, PTGR1, ISCU, P2RY1, COPA, COX6B1, CSGALNACT1, RPL9, KRTCAP2, TNFSF13B, JAGN1, POU2AF1, KCNA2, SLC40A1

Column: 41598_2021_90424_MOESM1_ESM.xls-Table_S4-Unnamed_3
Caption: GSE24371 and GSE49261 associated with MM were retrieved from publicly available GEO repository (Table **S1**)  Supplementary Information 1
Genes (21): NARS1, POGLUT2, H4C15, OBI1, ACP3, H1-10, TENT5C, MACROH2A1, ZNRD2, H2BC18, H3-5, SARS1, TARS1, GASK1B, MARS1, ATP5F1B, MARCHF6, PLAAT3, IARS1, H2BC21, DIPK1A

Column: 41598_2021_90424_MOESM1_ESM.xls-Table_S5-Unnamed_2
Caption: GSE24371 and GSE49261 associated with MM were retrieved from publicly available GEO repository (Table **S1**)  Supplementary Information 1
Genes (228): DUSP5, HERPUD1, CD226, PRDX5, HMMR, IGF1, CCL3, DYNLL1, ERN1, TMSB4X, ATRAID, KPNA2, IGF2, B2M, RCBTB2, IKZF3, ANXA2, RRM1, EGR1, ALDH1A1, HLA-A, NUDT1, IL7, SORL1, EPOR, PLAUR, SDC1, POU2AF1, PMEPA1, LCN2, PSMB4, HSP90B1, CD38, MAPKAPK2, TFRC, CD24, JUND, SYT1, FCRL5, MYEOV, VDAC1, CANX, CHI3L1, SLAMF1, ODC1, CD48, GRAMD1B, ANGPT1, SUB1, MMP9, ATF3, RB1, MPO, IFI6, LEPR, SETBP1, PSMD14, ARHGAP24, MCL1, ELL2, CD200, IDH2, VDR, SESN2, MIB1, SLC25A37, CYP1B1, CDC20, ITGA4, MINPP1, CIT, HSPA1A, CCL20, TXNDC15, DERL1, PMP22, APAF1, DEPDC1, NFKBIA, GPSM1, DDB1, ABCB1, MAGT1, HSPA8, EIF4A2, JCHAIN, PTK2, KLF2, BBC3, CLEC4D, PTPRC, DDX5, RPL17-C18orf32, PARP14, NRAS, PTP4A3, PSMA6, FGFR1, ATF6, SNCA, FLT3, CDKN1A, CD274, IL6ST, SYK, TNFSF13B, SF3B1, ITGA8, CDK1, SRI, TLR4, BHLHA15, ATM, CFLAR, PDCD1, ILF2, HMOX1, GLO1, ETFA, ST3GAL6, TTK, NLRP3, FUT1, NBEA, MTRR, AURKB, IL18, SMAD5, SPA17, ABCG2, USP15, MAP3K10, ARF1, PCBP4, SLC38A1, PIM2, PRDM1, HP, COX5A, HSPA5, JUN, RACK1, HMBS, AHR, CD79A, ADAR, LDHA, VCAM1, CDC25C, BMP6, SLC3A2, CXCL12, PLK1, CEACAM6, SMO, RNASE2, TNFRSF17, S100A9, FRZB, SGK1, VCP, FCAR, ITGB2, IL1A, TSC22D3, TJP1, PARP1, SLC25A21, RHOH, HES6, CD81, SLC40A1, IFNAR1, LY9, PCNA, SND1, VRK1, IRF1, CDKN2A, SP140, RPS27, HLA-E, POLD1, MMP8, XBP1, PSME2, ITGA5, BUB1B, GCLC, SLC2A4, DKK1, NCOA3, STAT1, LILRB1, LPL, TXN, CD180, MME, MGST1, ENO1, HGF, CYTIP, ISG20, P4HB, CLEC12A, CRYZ, CD68, CSNK1A1, FCGR2B, VCAN, DEPTOR, GAS6, SLAMF7, CAV1, TPX2, SLC16A1, UBE2G1, RPSA, PRDX4, KLF6, ITGAX, IRF4, MTDH, EEF1A2, GPRC5D, DEK, SUPT20H, LYST

Column: 41598_2021_90424_MOESM1_ESM.xls-Table_S6-Unnamed_4
Caption: GSE24371 and GSE49261 associated with MM were retrieved from publicly available GEO repository (Table **S1**)  Supplementary Information 1
Genes (592): ST6GALNAC1, NCAPD2, HOXA9, ITGAX, MIS18A, RAD54L, ZNF385A, SLC1A3, RSPRY1, CD68, NRIP1, HDC, CYBRD1, PTX3, ZNF438, PDE3B, GNAI1, GJB6, CCL20, TNFSF13B, NR4A3, CA1, SLC2A14, GMPS, GPR137B, TRIP11, STRADB, ANPEP, CENPE, TLR4, ERCC6L, PTGER4, LIMA1, CXCL1, SIRPB1, PLK4, IGF2BP2, EFS, SESN3, NRXN2, ABCD3, RIBC2, ESPL1, SLC28A3, RRM1, PTGR1, OSBP2, CSTA, CHL1, TGDS, PARVG, SLC22A15, LCP2, RTTN, TROAP, ASXL2, FYN, MME, TLR2, MYO1F, CHRDL1, CCDC28B, CEP97, BAZ1A, GAS7, MBP, CP, FGFR1, GXYLT2, PDGFRA, KIF20A, GPR183, ZNRF1, PCNA, CDC42BPA, AOAH, CDC42EP4, RFC4, ARHGEF10, METAP2, RNF182, TUBB2A, PLEK2, ZNF43, FZD5, ZNF618, CCNA2, PTK2, LPCAT2, MMP8, OBI1, CHAF1A, GNG11, TMEM156, GTF2A1, AKR1C1, KYNU, CD81, DMTN, DSCC1, CYYR1, MPHOSPH8, GAS2L3, TRAK2, CDC7, KRCC1, HEMGN, PSMA1, LPL, YBX2, ZNF521, ACTN1, KATNAL1, ARL2, DLGAP5, ASAP2, ZNF737, NEURL1B, KCNA2, ENO1, TRMT1L, ANLN, PMP22, ZFP62, TICRR, RACGAP1, CHD9, CST7, TIMELESS, ZC3H6, FHL2, CKAP2, MSH6, FBN2, TST, EREG, HBEGF, CSGALNACT1, ALDH1A3, APOC1, MINPP1, MEX3A, DOCK10, LCN2, HLA-DPA1, CD84, CENPU, BCL7A, SLC2A4, MNS1, KALRN, RB1, HOXA10, POLQ, AGFG2, LRIF1, MBOAT2, CD24, BRCA1, NRIP3, AZU1, GRB10, DYSF, KCNH2, BAALC, ZNF253, BIVM-ERCC5, NCF2, COG6, CDA, CDCA3, ZNF616, ELOVL6, PLK1, ELL3, B3GNT5, CXCL2, FCAR, GRTP1, IL1A, TSPAN2, DOCK5, SPIC, IRAK3, NFIA, HNRNPA3, WDHD1, COL23A1, PYGL, WFDC1, ATP2B4, BEX1, PRDX2, SERPINB2, PSTPIP2, HMMR, GRK3, CAPS2, ERLIN1, STAB2, HNMT, TMOD1, LIN7A, VAT1, ATAD2B, ARRB2, TRPS1, NUDT1, ZYX, HEBP1, RARRES2, PARP4, PLAUR, GLIPR2, ATP7B, KIF20B, TPGS2, HPS4, CENPV, PATJ, F13A1, CNKSR3, C3AR1, SP100, ADD2, LEPR, TUBA1C, MNDA, ORC1, FUT1, C5AR1, ASB9, CAT, TEX30, NEFH, KIF4A, SERPINF1, PRKCH, MCM4, SKAP2, MCTP1, IL1RAP, GNG2, EBF1, ZNF260, KLRD1, TRANK1, CHI3L1, NTN1, UFL1, ESD, AUNIP, UHRF1, GNAQ, ARMCX3, HMBS, RAG1, TONSL, ARPP21, TC2N, ABCA13, FNBP1L, RAD51AP1, CNRIP1, MKI67, WDR89, ANKRD22, CD79A, RILPL2, AHR, MMP9, S100A12, NPW, RFC3, AK4, CENPF, KCNK5, HLA-DQA1, TPM1, RNF152, CDK1, ATM, ATP1B2, CMAS, SACM1L, S100A9, SLC22A4, VNN2, RAB27B, SYNRG, TFRC, USP15, MOSPD2, TRIM6, CD226, PRKAR2B, GPSM2, CIT, SPIN4, CYFIP2, ALDH1A1, WASF1, CTSE, DNAAF11, DEPDC1, ATAD5, A2M, ZNF675, PXK, TMT1B, ATRX, SLC16A9, PELI2, ESM1, MACROH2A1, EXOSC8, NHLRC2, SLC41A2, MCM3, GLRX5, HADH, ANXA3, ZNF721, RIN3, PNKD, BAHCC1, SORL1, SLC27A2, CYP1B1, LYZ, PARPBP, EXOC1, TRIM59, SF3B3, CYTL1, TNFAIP6, MAPRE2, DENND4C, HPRT1, BORA, ZNF383, CD4, CKAP2L, P2RY1, PHACTR2, MPP7, VAT1L, DIPK1A, APAF1, ZCCHC2, NCEH1, ERI2, VPS36, STEAP4, GPD2, HOOK1, ASPM, STRIP2, CD36, ITGA5, SLC46A3, PNMT, H1-5, CCDC117, SLC43A3, CCT6A, TAC3, FRY, ART4, HES6, ZNF217, LMNB1, SHTN1, EMC2, RAD54B, HP, AURKB, IL1R1, ENTPD7, CD96, RAB32, TCN1, TFDP1, S100A3, EGR1, SACK1D, PTPN22, ZNF256, REL, CRYZ, PTPRE, ZNF850, MCM7, RFC5, TUBB, ROCK2, SAMHD1, ETS2, GPR65, LILRB1, NREP, GRAMD1B, TNFRSF21, VRK1, ABCB1, ACP3, NLRP3, DEFB1, C2CD5, SEC23IP, ZNF429, SUPT20H, SLC40A1, GCA, KIF11, SSPN, ITGAM, ABCG2, B3GALNT1, ZNF860, ACADM, OLR1, DENND5A, SLC14A1, ERMAP, SLC29A1, PLXDC2, VCAM1, IGF2, HHEX, LYST, CXCL12, IL7R, FBXO7, MPC2, MSH2, MIMS2, OLFM4, BLZF1, CDC20, GCC2, XK, GINS2, HLA-DMA, NRGN, PLA2G7, BUB1B, GLDN, PTPN12, BLNK, ITGB2, FANCD2, CCNB2, ANGPT1, LTF, ARHGAP22, CNOT1, VCL, AKR1C3, CDC25C, DEK, RGS18, TAL1, CPM, MYB, SLC5A3, SCHIP1, RAB3IL1, CTSH, OBSL1, CABLES1, SYTL4, POGLUT2, CENPK, GOLPH3L, PIWIL4, BIVM, IRF2, EXO1, E2F8, SUPT16H, DNAJA4, IL18, HMGB2, NDC80, TGM2, SPAG5, MCM6, GASK1B, SERPINB1, SCIMP, SMIM24, FABP4, CYP4F3, SERHL2, AK1, SNCA, TMSB4X, DYRK3, OLFML3, TFR2, LHFPL2, TUBAL3, ARRB1, SPA17, NOC3L, RNASE6, NME4, OSBPL3, ZEB2, MPP1, CD58, TTK, SLA, SLC6A8, KIF13A, OSBPL10, SACK1F, ESCO2, MAML3, DMXL2, SGMS2, TMC7, RCBTB2, HMGA2, SLPI, ITGA6, NMNAT3, CKS2, TNC, LTN1, RAB7B, VANGL1, SLFN11, SYCP2, ORC3, UBAC1, HIP1, IL4R, TOP2A, SULT1B1, COTL1, SP140, HMOX1, BUB1, PREPL, SPTLC2, CDCA4, CPA3, PLPP4, FLT3, POLD1, SDC4, ATF7IP2, LPGAT1, RNF125, VCAN, TPX2, HBQ1, ZNF585B, KIF26A, PROK2, RCC2, GPSM1, SPC24, GCLC, CEACAM6, RNF217, POLE2, STEAP3, PTGER2, ENG, RILP, SLC10A4, TMEM217, CA2, UROD, MTFR2, NUF2, RHD, CEP152, KIF15, SLC25A37, HAUS6, ZNF322, MPL, MEST, HSPA1A, SGO1, KPNA2, STAR, G0S2
